Source: Rummagene, which extracts columns of genes from supplementary tables. Genes are given as human symbols even where the study used another organism, and not in the table's order.

Genes (94): ACTB, ACTG1, ADAM19, ALOX5AP, ANXA1, ANXA2, ANXA5, ARID5B, BIRC3, C1orf162, CAPG, CAPZB, CCDC167, CD40LG, CD5, CD52, CD69, CD82, CFAP36, CORO1B, CRIP1, CRIP2, CSGALNACT1, CSTB, CYLD, DDIT4, DUSP4, DYNLL1, EMP3, EVI2B, FBLN5, FTH1, FXYD1, FXYD5, FXYD7, FYB1, GATA3, GLIPR1, GNAQ, GSTK1, H2AZ1, HLA-DPB1, HLA-DQB1, HLA-DRB1, HLA-DRB5, IL6R, INPP4B, ITGB1, JUNB, LAPTM5, LDHB, LEF1, LGALS1, LMNA, LPAR6, LTB, MAL, MAP3K1, NDFIP1, NDUFA12, NOSIP, NR3C1, PASK, PKM, PLP2, RCBTB2, RGS1, RILPL2, RNASET2, RPS27L, RTKN2, S100A10, S100A11, S100A6, SAMHD1, SAT1, SELL, SEPTIN11, SEPTIN9, SLC2A3, SLF1, SMC4, SORL1, SUB1, TESPA1, TMSB10, TNFSF10, TOB1, TRAT1, TSPO, UCP2, VIM, YWHAB, ZNF331
Column: EMS117985-supplement-Table_S3.xlsx-Supplementary_Table_3-Unnamed_3
Caption: cells (Fig. 1c). We identified 160 differentially expressed genes (DEGs) between C2 and C6 (**Supplementary Table 3**)

Genes (38): ALOX5AP, AQP3, ARL4C, ATF7IP2, B4GALT1, BHLHE40, CD40LG, CD69, CTSA, CXCR4, DPP4, DUSP1, ERN1, FOS, GPR65, GTF3C1, ID2, IER5, IL7R, JAML, KLRB1, LST1, LTB, NCR3, NFKBIA, ODF2L, PHACTR2, RORA, S100A4, SATB1, SLC4A10, SPOCK2, TMIGD2, TNFAIP3, TYROBP, ZBTB16, ZFP36, ZFP36L1
Column: EMS117985-supplement-Table_S2.xlsx-Supplementary_Table_2-Unnamed_3
Caption: cells, including CCR7, LEF1, SELL, which encodes L-selectin (CD62L), and FOXP1 (Fig. 1b,d and **Supplementary Table 2**)

Genes (22): AIF1, CCR7, CD8B, COTL1, FOXP1, FYB1, GPR183, ITM2C, KLF6, KLRC1, LDHB, LEF1, MAL, NELL2, NOSIP, PASK, PLP2, RCAN3, SELL, SERINC5, TCF7, TMEM123
Column: EMS117985-supplement-Table_S2.xlsx-Supplementary_Table_2-Unnamed_6
Caption: cells, including CCR7, LEF1, SELL, which encodes L-selectin (CD62L), and FOXP1 (Fig. 1b,d and **Supplementary Table 2**)

Genes (128): ABI3, ACTB, ADGRG1, ANXA6, APMAP, APOBEC3C, APOBEC3G, ARHGAP9, ARPC2, ARPC3, ARPC4, ARPC5, ARPC5L, B2M, BATF, BIN2, BLOC1S1, C12orf75, C1orf21, CALR, CAP1, CCL4, CCL5, CD160, CD2, CD300A, CD3D, CD3G, CD52, CD53, CD63, CD8A, CD8B, CD99, CEP78, CFL1, CHST12, CLEC2D, CLIC1, CMC1, CST7, CTSC, CTSD, CTSW, CX3CR1, CYBA, DBI, DOK2, EFHD2, EMP3, FCGR3A, FCRL6, FGFBP2, FGR, FLNA, GNLY, GSTP1, GZMA, GZMB, GZMH, GZMM, HCST, HLA-C, HLA-DPA1, HLA-DPB1, HLA-DRB1, HLA-DRB5, HOPX, IDH2, IFITM2, IFNG, ITGAL, ITGB1, ITGB2, KLRD1, KLRF1, LAIR2, LGALS1, LITAF, LSP1, LY6E, MSN, MT2A, MYL12B, MYL6, MYO1F, MYO1G, NHERF1, NKG7, PATL2, PFN1, PLAAT4, PLAC8, PLEK, POMP, PPP1CA, PPP1R18, PRF1, PRKCB, PRR5L, PRSS23, PSMB9, PTP4A2, PTPRC, PYCARD, PYHIN1, RAP1B, RHOA, RNF167, SAMD3, SCP2, SH3BGRL3, SPON2, SRGN, SUB1, SYNE1, TBC1D10C, TIGIT, TMSB10, TMSB4X, TPM3, TPST2, TTC38, UBE2F, UCP2, VASP, WDR1, ZEB2
Column: EMS117985-supplement-Table_S2.xlsx-Supplementary_Table_2-Unnamed_9
Caption: cells, including CCR7, LEF1, SELL, which encodes L-selectin (CD62L), and FOXP1 (Fig. 1b,d and **Supplementary Table 2**)

Genes (27): AQP3, BLK, DPP4, EEF1A1, EEF2, EIF3E, GPR171, GPR65, GTF3C1, IL7R, JAML, KLRB1, LST1, LTB, MYC, NCR3, NFKBIA, NOP53, RORA, RPL10, RPLP0, RPS2, RPS26, SLC4A10, SPOCK2, TMIGD2, ZBTB16
Column: EMS117985-supplement-Table_S2.xlsx-Supplementary_Table_2-Unnamed_12
Caption: cells, including CCR7, LEF1, SELL, which encodes L-selectin (CD62L), and FOXP1 (Fig. 1b,d and **Supplementary Table 2**)

Genes (86): ACAA2, ACTB, ACTG1, ALOX5AP, APRT, AQP3, ARL4A, CALR, CASP1, CCT8, CISD3, CLIC1, CTSA, CYCS, DUSP1, EIF5A, ENO1, ERAP2, FKBP11, FKBP2, FOS, GBP1, GBP5, GLRX, GNLY, GPR65, HLA-C, HSP90AB1, HSPA5, HSPA8, ID2, IFI35, IFITM2, IL18RAP, IL32, IRF1, KLRB1, KLRG1, LCP1, MANF, MAP3K8, MYC, MYDGF, NCR3, NDUFB7, NFKBIA, NHP2, NME1, PDIA6, PHB1, PHPT1, PIM1, PIM2, PMAIP1, POLR2L, PPA1, PPIB, PRF1, PSMB9, PSME1, PSME2, RBM3, RPL22L1, RPL28, RPLP0, RPS26, S100A11, S100A4, S100A6, SDF2L1, SEC11C, SEC61B, SEC61G, SLC4A10, STAT1, TAP1, TMIGD2, TPM4, TSPAN15, TUBA1B, TUBB, TYROBP, UBE2L6, YWHAQ, ZBTB16, ZFP36
Column: EMS117985-supplement-Table_S2.xlsx-Supplementary_Table_2-Unnamed_15
Caption: cells, including CCR7, LEF1, SELL, which encodes L-selectin (CD62L), and FOXP1 (Fig. 1b,d and **Supplementary Table 2**)

Genes (101): ADAM19, ANXA1, AP3M2, ARHGAP15, ARID5B, ARMH1, ATP2B1, BIRC3, C1orf162, CA5B, CAPG, CCR7, CD52, CD82, CD8B, CORO1B, COTL1, CRBN, CRIP1, CRIP2, CSGALNACT1, CYLD, DUSP4, DYNLL1, ETFB, EVI2B, EVL, FBLN5, FOXP1, FTH1, FXYD1, FXYD5, FXYD7, FYB1, GALT, GATA3, GLIPR1, GNAQ, GPR183, GSTK1, HAPLN3, HINT1, IL4R, IL6R, INPP4B, ITGB1, ITK, JUNB, LDHB, LEF1, LEPROTL1, LGALS1, LMNA, LPAR6, LTB, MAL, MAP3K1, MPRIP, NAP1L1, NOSIP, NR3C1, PAG1, PASK, PKM, PLP2, PPP1R2, RCAN3, RCBTB2, RGCC, RGS1, RILPL2, RNASET2, RTKN2, S100A10, S100A11, SAMSN1, SARAF, SAT1, SELL, SEPTIN11, SEPTIN9, SERINC5, SFXN1, SH3YL1, SLC2A3, SLF1, SMC4, SORL1, SPINT2, SUSD3, TAGLN2, TESPA1, TIMP1, TMEM123, TMSB10, TNFSF10, TOB1, TRABD2A, TRAT1, VIM, ZNF331
Column: EMS117985-supplement-Table_S2.xlsx-Supplementary_Table_2-Unnamed_18
Caption: cells, including CCR7, LEF1, SELL, which encodes L-selectin (CD62L), and FOXP1 (Fig. 1b,d and **Supplementary Table 2**)

Genes (26): ALOX5AP, AQP3, CXCR4, FOS, GPR65, GTF3C1, ID2, IL7R, JAML, KLRB1, LST1, LTB, NCR3, NFKBIA, ODF2L, RGS2, RORA, SATB1, SBF2, SLC4A10, SPOCK2, TMIGD2, TNFAIP3, TYROBP, ZBTB16, ZFP36
Column: EMS117985-supplement-Table_S2.xlsx-Supplementary_Table_2-Unnamed_21
Caption: cells, including CCR7, LEF1, SELL, which encodes L-selectin (CD62L), and FOXP1 (Fig. 1b,d and **Supplementary Table 2**)

Genes (27): ADGRG1, C1orf162, CD247, CD300A, CD7, COL6A2, CTSW, EFHD2, FCGR3A, FGFBP2, FGR, GNLY, GZMB, GZMH, HOPX, IFITM3, ITGAM, KLRC1, KLRD1, MAPK1, MATK, NKG7, S100B, SELL, SPON2, TYROBP, ZBTB16
Column: EMS117985-supplement-Table_S2.xlsx-Supplementary_Table_2-Unnamed_27
Caption: cells, including CCR7, LEF1, SELL, which encodes L-selectin (CD62L), and FOXP1 (Fig. 1b,d and **Supplementary Table 2**)

Genes (58): ACTN1, AREG, ARID5B, BEX2, BEX3, BEX4, C1orf162, CCDC69, CD27, CD300A, CD7, CXCR3, DUSP2, ELF1, EVL, FCRL3, FCRL6, FUT7, HMGN3, HSPB1, IFITM1, IFITM3, ITM2A, ITM2C, JUNB, KLRC2, KLRD1, LDLRAP1, LEF1, LYAR, MAL, MAP3K1, MBP, NCF1, NELL2, NOSIP, NUCB2, PABPC1, PIK3IP1, PLAC8, PPP1R2, PRMT2, PTGDR, RAB37, RIPOR2, RTKN2, SELL, SMAP2, SOX4, SPINT2, SYPL1, TCF7, TMEM123, TRABD2A, TXK, TXNIP, XCL1, ZNF683
Column: EMS117985-supplement-Table_S2.xlsx-Supplementary_Table_2-Unnamed_30
Caption: cells, including CCR7, LEF1, SELL, which encodes L-selectin (CD62L), and FOXP1 (Fig. 1b,d and **Supplementary Table 2**)

Genes (520): ABI1, ABRACL, ACP1, ACTB, ACTG1, ACTR3, ADA, ADH5, ADRM1, ADSL, AIF1, AIP, ALKBH7, ANP32A, ANP32B, ANXA2, ANXA5, ANXA6, AP2S1, APOBEC3C, APOBEC3G, APOBEC3H, ARF5, ARHGAP25, ARHGAP30, ARHGAP9, ARHGDIB, ARHGEF1, ARL6IP1, ARPC1B, ARPC2, ARPC3, ARPC4, ARPC5, ARRB2, ATP1B3, ATP5F1A, ATP5F1B, ATP5F1C, ATP5F1E, ATP5IF1, ATP5MC2, ATP5MC3, ATP5MF, ATP5MG, ATP5MJ, ATP5PB, ATP5PF, ATP5PO, ATP6V0D1, ATP6V1D, ATP6V1F, AURKAIP1, BAK1, BATF, BAZ1A, BBLN, BIN1, BIRC5, BLMH, BLOC1S1, BRK1, BTF3, BUD31, C12orf75, C1D, CALM3, CAP1, CAPN1, CAPZA1, CAPZB, CARD16, CARHSP1, CASP4, CAT, CBX3, CCDC167, CCDC28B, CCL4, CCL5, CCR7, CCT5, CCT8, CD2, CD27, CD2BP2, CD38, CD3D, CD52, CD70, CD74, CD8B, CD99, CDCA7, CFL1, CHCHD2, CHCHD5, CHI3L2, CHMP2A, CIAO2B, CLDND1, CLEC2B, CLEC2D, CLIC1, CLTA, CNN2, COA6, COPE, CORO1A, COTL1, COX5A, COX6A1, COX6B1, COX6C, COX7A2, COX7B, COX8A, CRIP1, CSK, CSNK2B, CSTB, CXCR3, DAXX, DBI, DCTN2, DCTN3, DECR1, DEF6, DENND2D, DGCR6L, DNAJC15, DNAJC7, DOK2, DRAP1, DUSP4, DUT, DYNLL1, ECH1, EID1, EIF2S2, EIF3A, EIF3D, EIF3F, EIF3H, EIF3I, EIF3M, EIF4E2, EIF4H, EIF6, ELOB, ELOVL5, ENO1, EPSTI1, ERH, ETFB, EVI2B, EVL, EZH2, FABP5, FCMR, FERMT3, FIBP, FKBP1A, FKBP8, FLNA, FYB1, GAPDH, GBP1, GBP2, GBP4, GDI2, GET3, GGCT, GHITM, GIMAP4, GLIPR1, GLRX3, GMFG, GNG5, GPSM3, GSTK1, GSTO1, GSTP1, GTF3C6, GYPC, GZMA, GZMH, GZMK, H1-2, H1-3, H2AZ1, H2AZ2, H3-3A, HACD4, HADHB, HAUS1, HCLS1, HDAC1, HDDC2, HELLS, HIGD2A, HIKESHI, HINT1, HINT2, HLA-DMA, HLA-DMB, HLA-DPA1, HLA-DPB1, HLA-DQA1, HLA-DQA2, HLA-DQB1, HLA-DRA, HLA-DRB1, HLA-DRB5, HMGA1, HMGB1, HMGB2, HMGN2, HNRNPA1, HNRNPC, HNRNPF, HNRNPK, HPRT1, HSBP1, HSD17B10, HSPA8, HSPD1, IDH2, IDH3G, IFI16, IFI27L2, IFNG, IFT25, IGBP1, IL16, IL2RG, ILF2, ISG15, ISG20, ITGAE, ITGB1, ITGB2, ITM2A, JPT1, KGD4, LAMTOR2, LAMTOR5, LAT, LCK, LCP1, LDHB, LEF1, LGALS1, LGALS9, LIMD2, LIMS1, LSM2, LSM6, LSP1, LTAP1, LUC7L3, LY6E, LYST, M6PR, MACROH2A1, MAP4K1, MCM3, MCM5, MCM7, MDH1, MDH2, MIEN1, MKI67, MMADHC, MPG, MRPL10, MRPL13, MRPL14, MRPL28, MRPL51, MRPL52, MRPL54, MRPS15, MRPS18C, MRPS21, MSL3, MSN, MT-CO1, MT1E, MT1F, MT1X, MT2A, MTHFD2, MYL6, MYL6B, MYO1G, MZT2A, MZT2B, NAP1L1, NAP1L4, NCOR2, NDUFA10, NDUFA11, NDUFA12, NDUFA13, NDUFA2, NDUFA9, NDUFB1, NDUFB10, NDUFB11, NDUFB3, NDUFB4, NDUFB5, NDUFB6, NDUFB9, NDUFC1, NDUFC2, NDUFS2, NDUFS4, NDUFS6, NDUFV2, NELFCD, NHERF1, NMI, NOB1, NONO, NOP10, NOSIP, NUDT1, NUDT21, OASL, OAZ1, OCIAD2, OPTN, OSTF1, PARK7, PARP1, PASK, PCLAF, PCNA, PDCD1, PDHB, PFDN4, PFN1, PGAM1, PHB2, PKM, PLAAT4, PMAIP1, POLR1D, POMP, POP4, PPA1, PPIA, PPM1G, PPP1CA, PPP1CC, PPP1R18, PPP1R7, PPP2R1A, PPP4C, PRDX1, PRDX3, PSMA1, PSMA2, PSMA3, PSMA4, PSMA5, PSMB1, PSMB10, PSMB2, PSMB3, PSMB4, PSMB6, PSMB7, PSMB8, PSMB9, PSMC4, PSMD13, PSMD4, PSMD6, PSMD8, PSME1, PSME2, PSMF1, PSMG2, PTPN6, PTRHD1, PTTG1, PYCARD, PYM1, RAB37, RAC2, RACK1, RALY, RAN, RBCK1, RBX1, REEP5, RGS1, RGS10, RHOA, RHOF, RHOG, RNASEH2B, RNF167, RNF19A, RPA3, RPL26L1, RPS19BP1, RPS27L, RTRAF, S1PR4, SAMD3, SASH3, SAT1, SCP2, SDHC, SEC11A, SELL, SEPTIN6, SEPTIN9, SERBP1, SERF2, SERPINB1, SF3B6, SFT2D1, SH2D1A, SH3BGRL3, SHKBP1, SHMT2, SIRPG, SIT1, SKA2, SLC25A3, SLC25A5, SLC25A6, SLF1, SLFN5, SMC3, SMC4, SMS, SNRPA, SNRPB, SNRPC, SNRPD1, SNRPE, SNRPF, SNRPG, SQOR, SRGN, SRP14, SSNA1, STAT1, STMN1, STX10, SUB1, SUMO1, SUMO2, SUPT4H1, SYF2, TADA3, TALDO1, TAP1, TBC1D10C, TCEAL8, TIGIT, TIMM8B, TIPRL, TK1, TKT, TLE5, TMEM167A, TMEM183A, TMSB10, TMSB4X, TNFRSF14, TOX, TPM4, TPR, TRAF3IP3, TRAPPC1, TRAPPC2L, TRIB2, TRIR, TUBB, TWF2, TXN, TXN2, TXNDC17, TXNL1, UBA1, UBE2D3, UBE2L3, UBE2L6, UBE2N, UBL5, UBXN1, UCP2, UPF3A, UQCR10, UQCRC2, UQCRFS1, UQCRH, UQCRQ, URM1, VAMP5, VCP, VDAC1, VDAC3, VIM, WAS, WDR1, YWHAB, YWHAE, ZFAND6, ZNF207, ZNF683, ZNF706, ZNHIT1
Column: EMS117985-supplement-Table_S2.xlsx-Supplementary_Table_2-Unnamed_33
Caption: cells, including CCR7, LEF1, SELL, which encodes L-selectin (CD62L), and FOXP1 (Fig. 1b,d and **Supplementary Table 2**)

Genes (116): ACTB, ACTG1, ADGRG1, ANXA2, AOAH, APOBEC3G, ARF6, ARPC2, ATG2A, C12orf75, C1orf21, CCL3, CCL4, CCL5, CD244, CD300A, CD320, CD52, CD63, CD7, CD8A, CD99, CEP78, CFL1, CLIC1, COL6A2, CRIP1, CST7, CTSW, CYBA, DOK2, DSTN, DYNLL1, EFHD2, EMP3, FCGR3A, FCRL6, FGFBP2, FGR, FLNA, GAPDH, GAS7, GLIPR2, GLUL, GNG5, GNLY, GSTP1, GZMA, GZMB, GZMH, HCST, HLA-C, HLA-DPA1, HLA-DPB1, HLA-DRB5, HOPX, ID2, IDI1, IFITM2, IFNG, IRF1, IRF9, ITGAM, ITGB1, ITGB2, KIR2DL1, KIR2DL3, KIR3DL1, KLRC2, KLRD1, LGALS1, LGALS3, LILRB1, LSP1, LY6E, MATK, MT-ATP6, MT-CYB, MT-ND2, MT-ND5, MTSS1, MYL6, MYO1G, NCR3, NDUFB7, NKG7, PATL2, PFN1, PRF1, PRSS23, RPS26, S100A10, S100A11, S100A4, S100A6, SCP2, SDF2L1, SH3BGRL3, STARD3NL, SUB1, TAGLN2, TMSB10, TMSB4X, TPST2, TSPO, TXN, TYROBP, UBE2F, UCP2, VAMP8, VIM, XCL1, XCL2, YWHAQ, ZEB2, ZNF683
Column: EMS117985-supplement-Table_S2.xlsx-Supplementary_Table_2-Unnamed_36
Caption: cells, including CCR7, LEF1, SELL, which encodes L-selectin (CD62L), and FOXP1 (Fig. 1b,d and **Supplementary Table 2**)

Genes (30): B2M, CCL5, CD3D, CD69, CTSW, CXCR4, CYBA, DDX5, GZMA, GZMK, HLA-A, HLA-B, HLA-C, HLA-E, IL32, ITGB2, MT-ATP6, MT-CO1, MT-CO2, MT-CO3, MT-CYB, MT-ND1, MT-ND2, MT-ND3, MT-ND4, MT-ND5, NCOR2, PTPRC, SRGN, UBC
Column: EMS117985-supplement-Table_S2.xlsx-Supplementary_Table_2-Unnamed_39
Caption: cells, including CCR7, LEF1, SELL, which encodes L-selectin (CD62L), and FOXP1 (Fig. 1b,d and **Supplementary Table 2**)

Paper: PMC7610790
